Paper: PMC12280348
Gene lists read by software from the paper's tables and supplementary files (Rummagene). Names were converted to human gene symbols, whatever the organism studied; row order is not kept.

Column: mmc1.docx-2-Unnamed_0
Genes (17): ANPEP, JCHAIN, LBP, CFHR1, GPX3, HABP2, IGF2, SERPIND1, HP, SAA1, COMP, OIT3, IGFBP2, CP, RARRES2, F5, PROS1

Column: mmc1.docx-3-Unnamed_0
Genes (22): PTPRG, IL1RAP, PTPRJ, PZP, CP, RARRES2, APOE, CHL1, LANCL1, MAN2A1, CSF1R, GPLD1, COLEC10, GPX3, MASP1, ENPP2, THBS4, CLU, ADIPOQ, BTD, GP1BA, CRTAC1
